Paper: PMC13691618
Gene lists read by software from the paper's tables and supplementary files (Rummagene). Names were converted to human gene symbols, whatever the organism studied; row order is not kept.

Column: v1.xml-TABLE_1-Unnamed_0; v1.xml-TABLE_1-HGNC_symbol
Genes (7): MEIS3, GATA4, MYOG, MEIS1, HAND1, TBX20, MEIS2
